Paper: PMC13771614
Gene lists read by software from the paper's tables and supplementary files (Rummagene). Names were converted to human gene symbols, whatever the organism studied; row order is not kept.

Column: can-25-5578_supplementary_table_s2_suppst2.xlsx-Table_S2-Unnamed_0
Genes (6): CD163, CD274, CD86, MRC1, NRP1, PTPRC
